Paper: PMC12750001
Gene lists read by software from the paper's tables and supplementary files (Rummagene). Names were converted to human gene symbols, whatever the organism studied; row order is not kept.

Column: 41698_2025_1179_MOESM1_ESM.pdf-7-AKT1
Genes (18): ATR ARID1A BRCA1 ASXL1 BRAF CDKN1B CDK12 ATM BARD1 CCND1 CHEK2 APC BRIP1 BRD4 AR CHEK1 CDKN2A BRCA2

Column: 41698_2025_1179_MOESM1_ESM.pdf-7-CTNNB1
Genes (18): FANCC FANCD2 FANCL ESR1 EZH2 ERF ERCC1 ERCC4 ERG FANCA ERCC3 FANCF FANCE CUL1 ERCC2 FANCG ERCC5 ERBB2

Column: 41698_2025_1179_MOESM1_ESM.pdf-7-FANCM
Genes (18): HRAS FBXW7 GNAS KMT2C KMT2D FOXP1 IDH2 JAK3 MAP2K1 KDM6A JAK2 MAPK1 FOLH1 HSD3B1 IDH1 FOXA1 MAP2K2 KRAS

Column: 41698_2025_1179_MOESM1_ESM.pdf-7-MAPK3
Genes (18): PARP1 NOTCH1 MSH2 MDM4 MED12 NRAS MTOR PDGFRA MYC NCOA2 MDM2 PALB2 NKX3-1 MET MSH6 MSH4 MLH1 NFE2L2

Column: 41698_2025_1179_MOESM1_ESM.pdf-7-PIK3CA
Genes (18): PIK3CB ZBTB16 RSPO2 RNF43 RB1 RAD51C TSC1 SMARCA1 TP53 TMPRSS2 PIK3R1 RYBP SPOP POLE RAD51B RAD51D PTEN ZFHX3
